Gene lists read by software from the paper's tables and supplementary files (Rummagene). Names were converted to human gene symbols, whatever the organism studied; row order is not kept.

Genes (8): ADORA2B, ADORA3, ADORA1, ADORA2A, TWIST1, CDH1, ZEB1, CDH2
Column: fphar-09-00054.nxml--Gene
Caption: Table **1**  Primers used for real-time RT-PCRADORA1ADORA2AADORA2BADORA3CDH1VimentinCDH2ZEB1SnailSlugTWISTβ-actin

Paper: PMC5797802
